Gene lists read by software from the paper's tables and supplementary files (Rummagene). Names were converted to human gene symbols, whatever the organism studied; row order is not kept.

Genes (14): CCNA2, CCNB1, CCNE1, CDC25A, CDC25C, CDC45, CDC6, CDK1, CDT1, MCM10, RNASEH2A, RRM2, TFDP1, TK1
Column: 13046_2021_1849_MOESM6_ESM.docx-0-Name
Caption: Japan. CircZFR and mRNA expression were detected using the specific primer pairs (Supplementary Table **1**)  Additional file 6: Supplementary Table 1. Primers used in qRT-PCR analysis. Supplementary Table 2. Sequence of circZFR shRNAs and negative control. Supplementary Table 3. Target sequences of SSBP1 shRNAs. Supplementary Table 4. Sequences of E2F1 siRNAs

Paper: PMC7846991
